Paper: PMC12514485
Gene lists read by software from the paper's tables and supplementary files (Rummagene). Names were converted to human gene symbols, whatever the organism studied; row order is not kept.

Column: BLOODA_ADV-2025-016511-mmc1.pdf-1-Gene_name
Genes (12): CCNA2, GTSE1, CCNB1, MKI67, CCND1, E2F5, PLK1, CDC25B, G2E3, BIRC5, AURKB, AURKA
